Gene lists read by software from the paper's tables and supplementary files (Rummagene). Names were converted to human gene symbols, whatever the organism studied; row order is not kept.

Genes (33): ABCA8, ACAA2, ADAMTSL2, CDC20, CDKN2A, CENPE, CENPM, CIDEB, CXCL12, CYP1A2, CYP3A4, CYP3A43, DCN, ECM1, GABARAPL1, GPAA1, IGFBP3, LAGE3, LUM, MDK, NECAB3, NTF3, OGDHL, PHGDH, PPARGC1A, RBP1, SSR2, STARD5, STXBP6, TARBP1, TPX2, UBAP2L, VIPR1
Column: peerj-09-12554-s002.docx-0-Candidate_genes
Caption: predict the tumor early recurrence (The optimal cutoff values and p-values were shown in **Table S2**)  ROC and Univariate Cox regression analysis in GSE14520 cohorts  Click here for additional data file

Paper: PMC8628622
